Paper: PMC11519200
Source: Rummagene, which extracts columns of genes from supplementary tables. Genes are given as human symbols even where the study used another organism, and not in the table's order.

Column: 11250_2024_4195_MOESM1_ESM.docx-2-Gene_Symbol
Genes (19): PRIMPOL, DENND4A, SCAI, MORC1, SLC38A10, OCA2, HS3ST1, NF1, NEUROD4, SYT12, AGBL1, RPS6KC1, USP25, CDH13, DHX15, OSBPL5, FHIT, PI4KA, CNTN6
